Paper: PMC13582719
Gene lists read by software from the paper's tables and supplementary files (Rummagene). Names were converted to human gene symbols, whatever the organism studied; row order is not kept.

Column: 726_2026_3528_MOESM3_ESM.xlsx-Sheet1-id
Genes (186): SALL1, MAGEA2B, MKRN3, ZNF716, DPF1, RNF43, TRIM48, ZNF280B, GFI1B, RNF39, BCL6B, ZNF217, RIMS2, MEX3B, GATA6, EGR4, FBXL19, RNF144B, UNC13A, ZIC3, ZIC2, RNF113B, TET1, INSM1, MEFV, TRIM31, TNFAIP3, TRIM43, POLE, TRIM40, TRIM59, MCM2, RAD54L, ZBP1, OVOL1, TRIM15, RNF151, ZNF750, MAGED4, SCRT1, GATA1, ZMYND19, FEZF1, SYTL5, TRIM17, ZNF732, CTCFL, ZSCAN4, BARD1, CBX3, EPOP, ENPP2, EGR3, ZNF385B, ZNF280A, TRIM54, GATA2, RIMS1, MEX3A, MAGEC2, ZNF572, AIRE, GPHRB, UHRF1, MAGEL2, TRIM9, CBFA2T3, LMO1, NOS1, MCM10, FOXP3, TRAF5, ZNF257, ZNF474, TRAF2, GTSF1L, ZMYND15, GTSF1, PLAGL1, KLF10, TEX13B, TRIM67, TCF19, PIAS3, MCM6, RNFT2, KDM5B, MYT1L, TRIM71, RUNX1T1, ZNF367, RNF186, MELK, ZNF692, HLTF, MAGED4B, ZBTB20, FGD1, BCL9, ZBTB16, BRCA1, RNF212, ZFYVE9, PRDM9, TRIM49, TRIM58, AK4, ZCCHC24, RNF183, ZDHHC22, KLF17, ZNF208, ZNF215, TP63, ZNF93, NANOS1, FANCD2, ZIC5, KLF2, TRIML2, ZBTB47, ZFP42, RACGAP1, KLF9, ZNF556, KPNA2, RNF182, ZIC4, TRIM47, ZNF726, ZEB2, ZNF492, TRIM29, ZNF106, RFPL4B, ENPP3, RBP2, EGR2, TRAF4, RPH3A, SALL4, DBF4B, ZNF486, LIN28A, ZNF423, ZEB1, DNMT3B, NEIL3, MORC1, ZIC1, IGF2BP1, FGD5, RNF207, ZFP36, KLF15, ZMYND10, KLF4, FEZF2, PRDM7, MAGEA3, PRDM5, GATA5, GATA4, LIN28B, NKX2-5, CBX4, RNF122, SALL3, ESCO2, SPN, EXOSC5, HMGA2, PRDM13, KLF13, ZDHHC19, EGR1, TRAIP, MAGEA6, MAGEB2, FGD3, TDRD1, KLF6, MAGEA2, TRIM10, ZNF99, DBF4

Column: 726_2026_3528_MOESM4_ESM.xlsx-Sheet1-id
Genes (12): IGF2BP1, RIMS2, ZNF208, CTCFL, ZIC2, GFI1B, ZNF257, KLF10, TRIM29, CBFA2T3, TRIML2, ZNF750
